Paper: PMC11985527
Source: Rummagene, which extracts columns of genes from supplementary tables. Genes are given as human symbols even where the study used another organism, and not in the table's order.

Column: Table1.xlsx-up-Name
Genes (105): LPAR3, MTNR1A, CHRNA4, FGF2, GLRA1, SLC5A2, CYP2D6, CACNA2D1, NMUR2, OPRM1, TRPV1, ENPP2, DRD2, KDM4E, DRD5, ADRA1A, OPRD1, DRD3, ADRA2A, CSNK2A1, LPAR2, PDE5A, PTP4A3, GRIA1, GRIA4, RORC, FGF1, HTR3A, HTR2B, IL2, LPAR6, FABP3, P2RY10, NISCH, CA4, CA2, PSEN2, AKR1B1, MAOA, CALM1, CA12, LGALS3, ALOX5, MTNR1B, SLC6A3, PLD1, CD38, LPAR5, LGALS8, COL18A1, ESR2, TAAR1, XDH, PTAFR, LPAR4, ADRB2, CYP19A1, ELANE, PIM1, TNF, GLRA2, SLC6A2, ADRB1, ADRA2B, LTA4H, ADRA2C, TERT, TYR, GRM2, SLC18A2, LGALS4, SIGMAR1, NQO2, ADORA1, EPHX2, HRH3, CHRNA7, STAT3, DRD1, CA7, SELP, ADRB3, PTGS2, HTR1B, HTR2A, DRD4, SLC28A3, GPR55, AMY2A, HTR6, ACE, LPAR1, SLC5A1, RPS6KA3, CDK1, NOX4, GPR174, HTR2C, ESR1, ADRA1D, ACHE, GRIA2, HSP90AA1, KDM1A, SLC6A4

Column: Table1.xlsx-down-Name
Genes (63): ABCG2, ADORA1, ADORA2A, ALOX12, PTGS1, AMY1A, CYP19A1, PTPN2, PRKCD, PPARA, PTGS2, PTGER4, CNR1, SRD5A2, PTGDR, FBP1, AKR1B1, SLC6A12, FABP1, PTGER1, PTGIR, TERT, SLC29A1, ACLY, FAAH, CDC25B, RARS1, SQLE, SERPINE1, TAS2R31, MAOB, ADA, CDC25A, SHBG, CBR1, SLC22A6, CA7, PTGFR, CDA, CA4, ESR2, FABP3, HSD11B1, CNR2, PRKCQ, PTPN1, LTB4R, PPARD, PTGER2, SRC, HSD17B1, CYP1B1, FABP5, HSPA8, PPARG, PNP, CALM1, PRKCA, CA12, ESR1, BACE1, ADORA3, PTGER3
